Source: Rummagene, which extracts columns of genes from supplementary tables. Genes are given as human symbols even where the study used another organism, and not in the table's order.

Genes (5): MT-ND1, MT-ND2, MT-ND3, MT-ND4, MT-ND5
Column: 12903_2024_Article_5020.nxml-Table_1-Materials

Paper: PMC11465587
